Paper: PMC7447191 (part 2 of 2)
Gene lists read by software from the paper's tables and supplementary files (Rummagene). Names were converted to human gene symbols, whatever the organism studied; row order is not kept.

Column: res-127-727-s005.xlsx-GENES_UP_KRAS-Symbol
Genes (426): ABCE1, ABCF2, ABHD17C, ABHD5, ACO1, ADAMTS1, ADAMTS18, ADAMTS4, ADAMTS9, ADTRP, AIMP2, AK4, ALDH1A3, ALDH1B1, ANTXR2, APLN, ARHGAP22, ARHGAP29, ARL13B, ARPC5L, ASAH2B, ASB1, ASNS, ATAD3A, ATAD3B, ATIC, ATP2A1, BAG3, BCCIP, BCL2A1, BHLHE40, BMI1, BMP2, BMS1, BNC1, BOP1, BRIX1, BYSL, BZW2, C1QBP, CA13, CARD8, CBS, CCDC86, CCNA1, CCNB3, CCND1, CCT2, CCT4, CCT5, CCT6A, CCT8, CD44, CDC25A, CDC42EP3, CDCP1, CDKN2B, CEP170, CFAP298, CFAP45, CHCHD4, CHST2, CISD1, CLMB, CMSS1, COA4, COA7, COL13A1, CORO2B, CTPS1, CYCS, DAW1, DDI2, DDX18, DDX21, DDX31, DHX34, DHX37, DIMT1, DIRAS3, DKC1, DLAT, DNAAF2, DNAH5, DOCK10, DPF3, DPH2, DUSP1, DUSP4, DUSP5, DUSP6, E2F5, E2F7, EBNA1BP2, EEF2KMT, EGR1, EIF2S1, EIF3A, EIF3J, EIF4A1, EIF4B, ELOA, EMC8, EMG1, ENOPH1, ENTPD7, ESF1, ESM1, ESRRA, ETF1, ETS2, ETV4, EXOSC2, F2RL1, FABP5, FAM107B, FAM216A, FARSB, FASTKD2, FASTKD3, FGF16, FJX1, FKBP4, FOS, FOSL1, FST, FZD8, GABBR2, GAL, GART, GBA2, GDAP2, GEMIN5, GFM1, GLDC, GNL2, GNPNAT1, GPHN, GPR157, GPR3, GPR4, GRPEL1, GSPT1, GTF2H2, GTF2H3, GTPBP4, HAS3, HBEGF, HEATR1, HEATR3, HECW2, HK2, HLX, HMBS, HMGA2, HNRNPAB, HOMER1, HOXB9, HSP90AB1, HSPA4, HSPA9, HSPD1, IARS1, IDH3A, IFRD2, IMP3, IMP4, IMPACT, INPP5F, IPO5, IPO7, ISG20L2, IVNS1ABP, JAG1, JUN, KCNG1, KCNMA1, KITLG, KNOP1, KPNB1, LAMC2, LARS1, LRP8, LRRC59, LTV1, LYAR, MAK16, MAP2K3, MARCHF3, MARS2, MCMBP, METTL1, MFSD2A, MGLL, MICAL2, MMP1, MOCOS, MPHOSPH10, MPHOSPH6, MPP4, MRPL3, MRPS12, MRPS2, MRTO4, MSANTD3-TMEFF1, MT2A, MTAP, MTHFD1L, MYADM, MYBBP1A, MYC, MYO1B, NAA15, NAF1, NAT10, NDST1, NDUFAF4, NEIL2, NIFK, NIP7, NIPAL1, NLE1, NLN, NOC2L, NOL10, NOLC1, NOP14, NOP16, NOP2, NOP56, NOP58, NPM1, NR2C2AP, NR4A1, NRIP3, NSUN2, NTM, NTSR1, NUCLEOLIN, NUDC, NUDCD1, NUP88, NXT1, ODC1, ORC5, OXNAD1, PA2G4, PAICS, PAK1IP1, PALB2, PALM2AKAP2, PAM16, PCDH9, PCSK1, PDCD11, PDCD2L, PES1, PFDN2, PFKFB3, PGAM5, PHLDA1, PHLDA2, PIGW, PINX1, PITPNC1, PLAUR, PMM2, PNMA2, PNO1, PNP, POLM, POLR1B, POLR1E, POLR1G, POLR3A, POLR3D, POLR3E, POLR3G, POLR3H, PPAN, PPAT, PPM1G, PPRC1, PRMT1, PRMT3, PRMT5, PRSS3, PSTPIP2, PTP4A1, PTPN7, PTPRD, PTRH2, PUM3, PUS1, PUS7, PWP1, RAB3IP, RABEPK, RAN, RASSF8, RBM28, RCC1, RCL1, RGPD6, RGS10, RGS2, RIOK1, RIOX2, RNASEH1, RPF2, RPL22L1, RPS6KL1, RRP1, RRP12, RRP15, RRP8, RRP9, RRS1, RSL1D1, RUNX1, RUVBL1, RWDD4, SAMD5, SAR1B, SEH1L, SEMA7A, SERBP1, SERPINB2, SERPIND1, SET, SFRP1, SFXN4, SLC17A9, SLC19A2, SLC1A5, SLC25A15, SLC25A19, SLC25A22, SLC25A32, SLC25A33, SLC35F2, SLC38A1, SLC43A3, SLC45A4, SLC46A1, SLC4A7, SLC7A1, SMIM15, SMN1, SMS, SMTN, SMURF2, SNRPA1, SPOUT1, SPRY2, SPRY4, SRFBP1, SRM, SRSF3, SRSF7, SRXN1, STARD13, STC1, STC2, STEAP1B, STEAP3, STIP1, STK39, SURF6, SYNCRIP, TAMM41, TATDN3, TCP1, TENM3, TFAM, THBD, TIGAR, TIMM44, TLL1, TMA16, TMEM158, TMEM45B, TNFRSF10A, TNFRSF12A, TNFSF15, TNIK, TOE1, TOMM34, TRIB1, TRMT6, TSBP1, TSEN2, TSPAN13, TSR1, TTC4, TUBE1, TWNK, UAP1, UBIAD1, UCHL5, UCK2, UQCC4, URB1, URB2, USP45, UTP14A, UTP15, UTP4, VEPH1, WDR12, WDR3, WDR36, WDR4, WDR43, WDR74, WDR89, XIRP2, XPO5, YES1, YRDC, ZNF124, ZNF485, ZNF503, ZNF584, ZNRF3, ZPR1

Column: res-127-727-s005.xlsx-Genes_UP_PCS2-User_ID; res-127-727-s005.xlsx-Genes_UP_PCS2-Ensembl_Gene_ID
Genes (217): ACBD4, ACCS, ACOT2, ACSF2, ACSL5, ADSS1, AGRN, ANKRD6, AOPEP, APOBEC3G, APOL1, APOL2, APOL3, APOL6, ARHGEF37, ARHGEF6, ARL4D, BST1, BST2, BTN3A1, BTN3A2, BTN3A3, C1R, CACFD1, CACNG6, CALCOCO1, CALHM2, CASP1, CBLN3, CCDC180, CCND3, CD68, CDKN1C, CEACAM1, CEBPD, CENPS-CORT, CFB, CFH, CFP, CIMAP1B, COL6A1, COLEC12, COQ8B, CPQ, CPXM1, CTSD, CTSO, CTSS, CUEDC1, CYP27A1, DAPK2, DDX60L, DHX58, DNAI4, DNASE2, DTX3L, EFEMP2, ENTPD1, EPB41L4A, EPSTI1, ETV7, FAM117A, FLT3LG, FOLH1, FUCA1, FXYD6, GABRE, GAREM1, GBP1, GBP2, GBP3, GBP4, GGN, GGT5, GMPR, GRN, GUCA1B, HACD4, HAPLN3, HDAC5, HELZ2, HERC5, HES4, HLA-A, HLA-B, HLA-C, HLA-F, HOXA6, HVCN1, HYKK, IDO1, IFI30, IFI35, IFI44L, IFI6, IFIH1, IFIT1, IFIT2, IFIT3, IFIT5, IFITM1, IL18BP, IL4I1, INTS6L, IRF1, IRF6, IRF7, ITGA10, ITM2B, KLF11, LDLRAD4, LGALS9, LGMN, LMO2, LRRC36, LRRC37A3, LY6E, MDGA1, MDK, MOB3C, MOV10, MRC2, MTM1, MTMR11, MX1, MYCBPAP, MYOZ3, NGFR, NID1, NLRC5, NPR1, NUAK1, NXPH3, NYNRIN, OAS1, PABIR3, PAOX, PAPLN, PARP10, PARP12, PARP14, PARP9, PATL2, PDGFRL, PDK2, PGAP3, PIK3IP1, PINK1, PLA1A, PLAAT4, PLCD3, PLLP, PML, POPDC1, PRDM11, PRUNE2, PSMB8, PSMB9, PXK, RAB30, RAMP2, RENBP, RIGI, RNASE1, RNF213, RTP4, SAMD9L, SECTM1, SELENBP1, SERTAD4, SGCE, SHFL, SLC15A3, SLC16A14, SLC25A28, SLC40A1, SLCO2A1, SORBS2, SP110, SPAG9, SPINT2, SSH1, ST6GALNAC2, STAT1, STAT2, TAF8, TAP1, TAPBP, TAPBPL, TCF7L1, TESMIN, TIMP2, TLR3, TM7SF2, TMC7, TMEM140, TMEM240, TMT1A, TNFSF10, TP53INP1, TRANK1, TRIB2, TRIM22, TRIM25, TRIM38, TRIM69, UBA7, UBE2L6, UNC93B1, VAMP1, XAF1, YPEL3, ZFP90, ZNF395, ZNF571, ZNF713, ZNFX1

Column: res-127-727-s005.xlsx-Genes_UP_PCS2-Symbol
Genes (215): ACBD4, ACCS, ACOT2, ACSF2, ACSL5, ADSS1, AGRN, ANKRD6, AOPEP, APOBEC3G, APOL1, APOL2, APOL3, APOL6, ARHGEF37, ARHGEF6, ARL4D, BST1, BST2, BTN3A1, BTN3A2, BTN3A3, C1R, CACFD1, CACNG6, CALCOCO1, CALHM2, CASP1, CBLN3, CCDC180, CCND3, CD68, CDKN1C, CEACAM1, CEBPD, CENPS-CORT, CFB, CFH, CFP, CIMAP1B, COL6A1, COLEC12, COQ8B, CPQ, CPXM1, CTSD, CTSO, CTSS, CUEDC1, CYP27A1, DAPK2, DDX60L, DHX58, DNAI4, DNASE2, DTX3L, EFEMP2, ENTPD1, EPB41L4A, EPSTI1, ETV7, FAM117A, FLT3LG, FOLH1, FUCA1, FXYD6, GABRE, GAREM1, GBP1, GBP2, GBP3, GBP4, GGN, GGT5, GMPR, GRN, GUCA1B, HACD4, HAPLN3, HDAC5, HELZ2, HERC5, HES4, HLA-A, HLA-B, HLA-C, HLA-F, HOXA6, HVCN1, HYKK, IDO1, IFI30, IFI35, IFI44L, IFI6, IFIH1, IFIT1, IFIT2, IFIT3, IFIT5, IFITM1, IL18BP, IL4I1, INTS6L, IRF1, IRF6, IRF7, ITGA10, ITM2B, KLF11, LDLRAD4, LGALS9, LGMN, LMO2, LRRC36, LRRC37A3, LY6E, MDGA1, MDK, MOB3C, MOV10, MTM1, MTMR11, MX1, MYCBPAP, MYOZ3, NGFR, NID1, NLRC5, NPR1, NUAK1, NXPH3, NYNRIN, OAS1, PABIR3, PAOX, PAPLN, PARP10, PARP12, PARP14, PARP9, PATL2, PDGFRL, PDK2, PGAP3, PIK3IP1, PINK1, PLA1A, PLAAT4, PLCD3, PLLP, PML, POPDC1, PRDM11, PRUNE2, PSMB8, PSMB9, PXK, RAB30, RAMP2, RENBP, RIGI, RNASE1, RTP4, SAMD9L, SECTM1, SELENBP1, SERTAD4, SGCE, SHFL, SLC15A3, SLC16A14, SLC25A28, SLC40A1, SLCO2A1, SORBS2, SP110, SPAG9, SPINT2, SSH1, ST6GALNAC2, STAT1, STAT2, TAF8, TAP1, TAPBP, TAPBPL, TCF7L1, TESMIN, TIMP2, TLR3, TM7SF2, TMC7, TMEM140, TMEM240, TMT1A, TNFSF10, TP53INP1, TRANK1, TRIB2, TRIM22, TRIM25, TRIM38, TRIM69, UBA7, UBE2L6, UNC93B1, VAMP1, XAF1, YPEL3, ZFP90, ZNF395, ZNF571, ZNF713, ZNFX1

Column: res-127-727-s005.xlsx-GENES_KRAS_UP_MEKi_DOWN-User_ID; res-127-727-s005.xlsx-GENES_KRAS_UP_MEKi_DOWN-Ensembl_Gene_ID
Genes (136): ADAMTS4, APLN, ARPC5L, ASAH2B, ATAD3A, BCL2A1, BMS1, CARD8, CCND1, CCT2, CCT4, CCT6A, CDC42EP3, CDKN2B, CHST2, CORO2B, CYCS, DHX37, DNAAF2, DPF3, DUSP1, DUSP4, DUSP5, DUSP6, EBNA1BP2, EGR1, EIF2S1, EIF3A, EIF3J, EIF4A1, EIF4B, ESM1, F2RL1, FAM107B, FGF16, FOS, FZD8, GART, GBA2, GEMIN5, GNL2, GPR157, GPR3, GPR4, GRPEL1, HAS3, HBEGF, HMGA2, HNRNPAB, HSP90AB1, IMP3, INPP5F, IPO5, IPO7, ISG20L2, IVNS1ABP, JAG1, JUN, KPNB1, LAMC2, LOC102724159, MAK16, MAP2K3, MARCHF3, MCMBP, METTL1, MMP1, MPHOSPH6, MTAP, MYADM, MYC, MYO1B, NEIL2, NIFK, NIP7, NIPAL1, NOP2, NOP58, NR2C2AP, NR4A1, PALM2AKAP2, PDCD11, PES1, PFKFB3, PGAM5, PINX1, PMM2, PNMA2, PNO1, PNP, POLR3E, POLR3H, PPRC1, PRSS3, PTRH2, PUS1, PUS7, PWP1, RABEPK, RAN, RCC1, RCL1, RGS2, RIOK1, RNASEH1, RRP1, RUVBL1, SAMD5, SEH1L, SERBP1, SET, SLC1A5, SLC25A19, SLC43A3, SLC45A4, SLC4A7, SLC7A1, SMTN, SMURF2, SPRY2, STARD13, STIP1, SYNCRIP, TAMM41, TCP1, TFAM, TNFRSF10A, TRIB1, TWNK, UAP1, UBIAD1, URB2, UTP14A, WDR4, YRDC, ZNF124

Column: res-127-727-s005.xlsx-GENES_KRAS_UP_MEKi_DOWN-Symbol
Genes (134): ADAMTS4, APLN, ARPC5L, ASAH2B, ATAD3A, BCL2A1, BMS1, CARD8, CCND1, CCT2, CCT4, CCT6A, CDC42EP3, CDKN2B, CHST2, CORO2B, CYCS, DHX37, DNAAF2, DPF3, DUSP1, DUSP4, DUSP5, DUSP6, EBNA1BP2, EGR1, EIF2S1, EIF3A, EIF3J, EIF4A1, EIF4B, ESM1, F2RL1, FAM107B, FGF16, FOS, FZD8, GART, GBA2, GEMIN5, GNL2, GPR157, GPR3, GPR4, GRPEL1, HAS3, HBEGF, HMGA2, HNRNPAB, HSP90AB1, IMP3, INPP5F, IPO5, IPO7, ISG20L2, IVNS1ABP, JAG1, JUN, KPNB1, LAMC2, MAK16, MAP2K3, MCMBP, METTL1, MMP1, MPHOSPH6, MTAP, MYADM, MYC, MYO1B, NEIL2, NIFK, NIP7, NIPAL1, NOP2, NOP58, NR2C2AP, NR4A1, PALM2AKAP2, PDCD11, PES1, PFKFB3, PGAM5, PINX1, PMM2, PNMA2, PNO1, PNP, POLR3E, POLR3H, PPRC1, PRSS3, PTRH2, PUS1, PUS7, PWP1, RABEPK, RAN, RCC1, RCL1, RGS2, RIOK1, RNASEH1, RRP1, RUVBL1, SAMD5, SEH1L, SERBP1, SET, SLC1A5, SLC25A19, SLC43A3, SLC45A4, SLC4A7, SLC7A1, SMTN, SMURF2, SPRY2, STARD13, STIP1, SYNCRIP, TAMM41, TCP1, TFAM, TNFRSF10A, TRIB1, TWNK, UAP1, UBIAD1, URB2, UTP14A, WDR4, YRDC, ZNF124

Column: res-127-727-s005.xlsx-GENES_KRAS_UP_PI3Ki_DOWN-User_ID; res-127-727-s005.xlsx-GENES_KRAS_UP_PI3Ki_DOWN-Ensembl_Gene_ID; res-127-727-s005.xlsx-GENES_KRAS_UP_PI3Ki_DOWN-Symbol
Genes (21): ASNS, CBS, E2F7, ESF1, FAM216A, GLDC, GPHN, HECW2, HSPA9, IARS1, KCNMA1, NLE1, POLR3G, PSTPIP2, PTP4A1, RPS6KL1, SFXN4, TATDN3, TIGAR, UCHL5, UCK2

Column: res-127-727-s005.xlsx-GENES_KRASUP_MEKiDOWN_PI3KiDOWN-User_ID; res-127-727-s005.xlsx-GENES_KRASUP_MEKiDOWN_PI3KiDOWN-Ensembl_Gene_ID
Genes (103): ABHD17C, ABHD5, ADAMTS18, ADAMTS9, ADTRP, ALDH1A3, ALDH1B1, ARHGAP22, ATP2A1, BAG3, BHLHE40, CA13, CCDC86, CCNA1, CCNB3, CCT5, CDCP1, CEP170, CISD1, DDI2, DDX18, DDX21, DIRAS3, DKC1, ENTPD7, ETF1, ETS2, ETV4, FARSB, FASTKD2, FJX1, FOSL1, GNPNAT1, GSPT1, GTPBP4, HK2, HOXB9, HSPD1, KCNG1, KITLG, LRRC59, LTV1, LYAR, MARS2, MFSD2A, MICAL2, MOCOS, MPP4, MRPL3, MYBBP1A, NDST1, NOLC1, NOP14, NOP16, NOP56, NRIP3, NSUN2, NTSR1, NUCLEOLIN, NUDC, ODC1, PA2G4, PAK1IP1, PCDH9, PHLDA1, PHLDA2, PIGW, PLAUR, POLR1B, POLR1E, POLR1G, PPAN, PPAT, PPM1G, RPF2, RRP12, RRP9, RRS1, SEMA7A, SERPIND1, SFRP1, SLC17A9, SLC25A22, SLC38A1, SMIM15, SMS, SPRY4, STC1, STEAP1B, STEAP3, TENM3, THBD, TIMM44, TMEM158, TNFSF15, TOMM34, TOMM40, TSBP1, TSR1, VEPH1, WDR3, WDR43, XIRP2

Column: res-127-727-s005.xlsx-GENES_KRASUP_MEKiDOWN_PI3KiDOWN-Symbol
Genes (102): ABHD17C, ABHD5, ADAMTS18, ADAMTS9, ADTRP, ALDH1A3, ALDH1B1, ARHGAP22, ATP2A1, BAG3, BHLHE40, CA13, CCDC86, CCNA1, CCNB3, CCT5, CDCP1, CEP170, CISD1, DDI2, DDX18, DDX21, DIRAS3, DKC1, ENTPD7, ETF1, ETS2, ETV4, FARSB, FASTKD2, FJX1, FOSL1, GNPNAT1, GSPT1, GTPBP4, HK2, HOXB9, HSPD1, KCNG1, KITLG, LRRC59, LTV1, LYAR, MARS2, MFSD2A, MICAL2, MOCOS, MPP4, MRPL3, MYBBP1A, NDST1, NOLC1, NOP14, NOP16, NOP56, NRIP3, NSUN2, NTSR1, NUCLEOLIN, NUDC, ODC1, PA2G4, PAK1IP1, PCDH9, PHLDA1, PHLDA2, PIGW, PLAUR, POLR1B, POLR1E, POLR1G, PPAN, PPAT, PPM1G, RPF2, RRP12, RRP9, RRS1, SEMA7A, SERPIND1, SFRP1, SLC17A9, SLC25A22, SLC38A1, SMIM15, SMS, SPRY4, STC1, STEAP1B, STEAP3, TENM3, THBD, TIMM44, TMEM158, TNFSF15, TOMM34, TSBP1, TSR1, VEPH1, WDR3, WDR43, XIRP2

Column: res-127-727-s006.xlsx-KrasUP_MekDown_Genes-User_ID; res-127-727-s006.xlsx-KrasUP_MekDown_Genes-Ensembl_Gene_ID
Genes (239): ABHD17C, ABHD5, ADAMTS18, ADAMTS4, ADAMTS9, ADTRP, ALDH1A3, ALDH1B1, APLN, ARHGAP22, ARPC5L, ASAH2B, ATAD3A, ATP2A1, BAG3, BCL2A1, BHLHE40, BMS1, CA13, CARD8, CCDC86, CCNA1, CCNB3, CCND1, CCT2, CCT4, CCT5, CCT6A, CDC42EP3, CDCP1, CDKN2B, CEP170, CHST2, CISD1, CORO2B, CYCS, DDI2, DDX18, DDX21, DHX37, DIRAS3, DKC1, DNAAF2, DPF3, DUSP1, DUSP4, DUSP5, DUSP6, EBNA1BP2, EGR1, EIF2S1, EIF3A, EIF3J, EIF4A1, EIF4B, ENTPD7, ESM1, ETF1, ETS2, ETV4, F2RL1, FAM107B, FARSB, FASTKD2, FGF16, FJX1, FOS, FOSL1, FZD8, GART, GBA2, GEMIN5, GNL2, GNPNAT1, GPR157, GPR3, GPR4, GRPEL1, GSPT1, GTPBP4, HAS3, HBEGF, HK2, HMGA2, HNRNPAB, HOXB9, HSP90AB1, HSPD1, IMP3, INPP5F, IPO5, IPO7, ISG20L2, IVNS1ABP, JAG1, JUN, KCNG1, KITLG, KPNB1, LAMC2, LOC102724159, LRRC59, LTV1, LYAR, MAK16, MAP2K3, MARCHF3, MARS2, MCMBP, METTL1, MFSD2A, MICAL2, MMP1, MOCOS, MPHOSPH6, MPP4, MRPL3, MTAP, MYADM, MYBBP1A, MYC, MYO1B, NDST1, NEIL2, NIFK, NIP7, NIPAL1, NOLC1, NOP14, NOP16, NOP2, NOP56, NOP58, NR2C2AP, NR4A1, NRIP3, NSUN2, NTSR1, NUCLEOLIN, NUDC, ODC1, PA2G4, PAK1IP1, PALM2AKAP2, PCDH9, PDCD11, PES1, PFKFB3, PGAM5, PHLDA1, PHLDA2, PIGW, PINX1, PLAUR, PMM2, PNMA2, PNO1, PNP, POLR1B, POLR1E, POLR1G, POLR3E, POLR3H, PPAN, PPAT, PPM1G, PPRC1, PRSS3, PTRH2, PUS1, PUS7, PWP1, RABEPK, RAN, RCC1, RCL1, RGS2, RIOK1, RNASEH1, RPF2, RRP1, RRP12, RRP9, RRS1, RUVBL1, SAMD5, SEH1L, SEMA7A, SERBP1, SERPIND1, SET, SFRP1, SLC17A9, SLC1A5, SLC25A19, SLC25A22, SLC38A1, SLC43A3, SLC45A4, SLC4A7, SLC7A1, SMIM15, SMS, SMTN, SMURF2, SPRY2, SPRY4, STARD13, STC1, STEAP1B, STEAP3, STIP1, SYNCRIP, TAMM41, TCP1, TENM3, TFAM, THBD, TIMM44, TMEM158, TNFRSF10A, TNFSF15, TOMM34, TOMM40, TRIB1, TSBP1, TSR1, TWNK, UAP1, UBIAD1, URB2, UTP14A, VEPH1, WDR3, WDR4, WDR43, XIRP2, YRDC, ZNF124

Column: res-127-727-s006.xlsx-KrasUP_MekDown_Genes-Symbol
Genes (237): ABHD17C, ABHD5, ADAMTS18, ADAMTS4, ADAMTS9, ADTRP, ALDH1A3, ALDH1B1, APLN, ARHGAP22, ARPC5L, ASAH2B, ATAD3A, ATP2A1, BAG3, BCL2A1, BHLHE40, BMS1, CA13, CARD8, CCDC86, CCNA1, CCNB3, CCND1, CCT2, CCT4, CCT5, CCT6A, CDC42EP3, CDCP1, CDKN2B, CEP170, CHST2, CISD1, CORO2B, CYCS, DDI2, DDX18, DDX21, DHX37, DIRAS3, DKC1, DNAAF2, DPF3, DUSP1, DUSP4, DUSP5, DUSP6, EBNA1BP2, EGR1, EIF2S1, EIF3A, EIF3J, EIF4A1, EIF4B, ENTPD7, ESM1, ETF1, ETS2, ETV4, F2RL1, FAM107B, FARSB, FASTKD2, FGF16, FJX1, FOS, FOSL1, FZD8, GART, GBA2, GEMIN5, GNL2, GNPNAT1, GPR157, GPR3, GPR4, GRPEL1, GSPT1, GTPBP4, HAS3, HBEGF, HK2, HMGA2, HNRNPAB, HOXB9, HSP90AB1, HSPD1, IMP3, INPP5F, IPO5, IPO7, ISG20L2, IVNS1ABP, JAG1, JUN, KCNG1, KITLG, KPNB1, LAMC2, LRRC59, LTV1, LYAR, MAK16, MAP2K3, MARCHF3, MARS2, MCMBP, METTL1, MFSD2A, MICAL2, MMP1, MOCOS, MPHOSPH6, MPP4, MRPL3, MTAP, MYADM, MYBBP1A, MYC, MYO1B, NDST1, NEIL2, NIFK, NIP7, NIPAL1, NOLC1, NOP14, NOP16, NOP2, NOP56, NOP58, NR2C2AP, NR4A1, NRIP3, NSUN2, NTSR1, NUCLEOLIN, NUDC, ODC1, PA2G4, PAK1IP1, PALM2AKAP2, PCDH9, PDCD11, PES1, PFKFB3, PGAM5, PHLDA1, PHLDA2, PIGW, PINX1, PLAUR, PMM2, PNMA2, PNO1, PNP, POLR1B, POLR1E, POLR1G, POLR3E, POLR3H, PPAN, PPAT, PPM1G, PPRC1, PRSS3, PTRH2, PUS1, PUS7, PWP1, RABEPK, RAN, RCC1, RCL1, RGS2, RIOK1, RNASEH1, RPF2, RRP1, RRP12, RRP9, RRS1, RUVBL1, SAMD5, SEH1L, SEMA7A, SERBP1, SERPIND1, SET, SFRP1, SLC17A9, SLC1A5, SLC25A19, SLC25A22, SLC38A1, SLC43A3, SLC45A4, SLC4A7, SLC7A1, SMIM15, SMS, SMTN, SMURF2, SPRY2, SPRY4, STARD13, STC1, STEAP1B, STEAP3, STIP1, SYNCRIP, TAMM41, TCP1, TENM3, TFAM, THBD, TIMM44, TMEM158, TNFRSF10A, TNFSF15, TOMM34, TRIB1, TSBP1, TSR1, TWNK, UAP1, UBIAD1, URB2, UTP14A, VEPH1, WDR3, WDR4, WDR43, XIRP2, YRDC, ZNF124

Column: res-127-727-s006.xlsx-KrasDOWN_MekUP_Genes-User_ID; res-127-727-s006.xlsx-KrasDOWN_MekUP_Genes-Ensembl_Gene_ID; res-127-727-s006.xlsx-KrasDOWN_MekUP_Genes-Symbol
Genes (53): ACBD4, ADSS1, APOBEC3G, ARHGEF37, ARL4D, BTN3A1, BTN3A2, BTN3A3, CACNG6, CCDC180, CDKN1C, CENPS-CORT, CFB, COQ8B, CTSD, CTSS, DNASE2, EFEMP2, FUCA1, GABRE, GAREM1, GMPR, GUCA1B, HDAC5, HLA-F, HYKK, IRF6, LDLRAD4, LRRC36, LRRC37A3, MDK, MTM1, MYCBPAP, MYOZ3, NGFR, NUAK1, PABIR3, PATL2, PIK3IP1, PLLP, POPDC1, RAB30, RENBP, SLC16A14, SLC40A1, SORBS2, SPAG9, SPINT2, SSH1, TLR3, TM7SF2, ZFP90, ZNF571
